Paper: PMC12596973
Gene lists read by software from the paper's tables and supplementary files (Rummagene). Names were converted to human gene symbols, whatever the organism studied; row order is not kept.

Column: main.nxml-Table_1-Gene
Genes (8): EP300, RAB31, BUD13, VLDLR, CFAP47, PRKG1, CNTN1, PIK3R1
